Source: Rummagene, which extracts columns of genes from supplementary tables. Genes are given as human symbols even where the study used another organism, and not in the table's order.

Genes (15): CAT, BACH1, NOS3, GPX1, GSTP1, PON1, NFE2L2, GSTO2, NQO1, GSTM3, SOD2, KEAP1, GSTO1, SOD1, GPX3
Column: fmolb-12-1700263.nxml-TABLE_2-Gene_symbol

Genes (15): SOD2, PON1, SOD1, KEAP1, NQO1, GPX1, CAT, GSTO1, GPX3, GSTO2, GSTP1, NFE2L2, GSTM3, NOS3, HMOX1
Column: fmolb-12-1700263.nxml-TABLE_3-Gene

Paper: PMC12590006
